Gene lists read by software from the paper's tables and supplementary files (Rummagene). Names were converted to human gene symbols, whatever the organism studied; row order is not kept.

Genes (41): ADGRB3, AFG2A, ANK3, ATE1, ATL2, CADM1, CADM2, CMSS1, CTNNA3, DLG2, GFRA2, HS6ST3, IGLL5, KAZN, LSAMP, MAGI1, MED12L, NCAM1, NPIPB3, NTM, OPCML, PCDHA10, PCMTD1, PDE4D, PDZRN4, PRDM5, PTPRK, PXDNL, R3HCC1L, RIMS2, ROBO2, RUNX2, SGF29, SGMS1, SORBS2, SOX6, THSD7B, TMCC1, TMEM232, ZBTB20, ZCCHC7
Column: NIHMS62941-supplement-Table_S3.xlsx-2_RS-site_alternative_junction-Unnamed_8
Caption: of their corresponding RS-exons, in agreement with observed RS-exon skipping (Extended Data Fig. 8d, **Supplementary Table 3**)  Supplementary Table 3: Worksheet 1) RNA-seq junctions formed between elements within first introns and second exons. “Exon-exon” refers to the expected junction between the first exon and second exon, “isoform” refers to junctions between an exon in another UCSC transcript and the second exon, and “novel” refers to a junction between an intronic element and second exon, based on current UCSC/GENCODE/RefSeq annotations. Worksheet 2) Novel junctions detected from all candidate RS-sites. Candidate RS-sites are classified based on whether they are known cassette exons (Exon), linked to a poison (Poison) or alternative (Alternative) exon following novel junction analysis (see worksheet 1), or have not been detected in conjunction with an additional proximally spaced splice site that is suggestive of exon formation (Sing). Worksheet 3) Splice site scores of competing 5′ splice sites following the first step of recursive splicing. Results are represented diagrammatically in Extended Data Fig. 8d

Genes (9): ANK3, CADM1, CADM2, HS6ST3, NCAM1, NTM, OPCML, PDE4D, ROBO2
Column: NIHMS62941-supplement-Table_S2.xlsx-Sheet1-Unnamed_0
Caption: mostly function in cell adhesion and axon guidance and are linked to neurodevelopmental disorders (**Supplementary Table 2**)  Supplementary Table 2: Functions and disease associations of high confidence RS-site containing genes

Genes (507): ABLIM1, ACYP2, ADGRB3, ADGRL2, ADGRL3, ADK, AFF2, AFG2A, AGAP1, AGAP4, AGAP6, AGBL1, AGBL4, AHCYL2, ALK, ANK2, ANK3, ANKS1B, ANO10, ANO4, APBA1, ARB2A, ARHGAP24, ARL15, ARMH4, ASAH2B, ASIC2, ATG10, ATG7, ATRNL1, AUTS2, BCL2, BEND5, BRINP3, BRSK2, CA10, CACNA2D1, CACNA2D3, CACNB2, CACNB4, CADM1, CADM2, CALN1, CAMK1D, CAMKMT, CAMTA1, CASTOR2, CC2D2B, CCDC3, CCDC85A, CCNT2, CCNY, CCSER1, CDH12, CDH18, CDH20, CDK14, CDYL, CELF2, CELF4, CEP112, CEP128, CFAP299, CHIC2, CHN2, CHODL, CHST11, CHST3, CHST9, CHSY3, CLDN11, CLSTN2, CMIP, CMSS1, CNTN1, CNTN4, CNTN5, CNTNAP2, COMMD10, CPVL, CRADD, CREB5, CSGALNACT1, CSMD1, CSTPP1, CTNNA2, CTNNA3, CTNND2, CUX1, CUX2, CYP7B1, DAB1, DACH1, DCBLD1, DCLK1, DENND1A, DGKB, DGKI, DIAPH2, DIP2C, DLC1, DLG2, DLGAP1, DMD, DOCK1, DOCK4, DPP10, DPP6, DSCAM, DTNA, ECM2, EIF3C, EIF3CL, ELAPOR2, EMC3, ENOX1, ENOX2, ENTREP2, EPHA6, ERBB4, ERC2, ESRRG, FANCD2, FAT3, FBXL17, FBXL7, FGF12, FGF14, FHIT, FILIP1L, FIP1L1, FMNL2, FOXN3, FOXP2, FRMD4A, FRMD4B, FRMPD4, FTO, FUT8, GABRB1, GABRB3, GALNT13, GALNT15, GALNT17, GAS7, GLIS3, GMDS, GNGT1, GOLGA6L9, GPC5, GPHN, GPM6A, GPM6B, GPR158, GPR39, GRIA1, GRID1, GRID2, GRIK1, GRIK2, GRIP1, GRM3, GRM7, HDAC9, HECTD2, HECW1, HECW2, HFE, HIVEP3, HLA-A, HLA-E, HMGB1, HPSE2, HS2ST1, HS6ST2, HS6ST3, IFIT2, IFITM10, IGLL5, IGSF11, IK, IL1RAPL1, IMMP2L, INPP4B, ITPR1, ITSN1, JAZF1, KANK1, KANSL1, KAZN, KBTBD2, KCNAB1, KCNC2, KCND2, KCND3, KCNH7, KCNIP1, KCNIP4, KCNJ3, KCNMA1, KCNMB1, KCNMB2, KCNQ5, KCTD16, KCTD8, KHDRBS2, KIAA0825, KIAA1217, KIRREL3, KLHDC1, KLHDC2, KLHL3, KLHL32, KMT2E, LAMA2, LARGE1, LDB2, LDLRAD4, LGR5, LHFPL3, LHFPL6, LIMCH1, LINGO2, LIPA, LNX1, LPP, LRFN5, LRMDA, LRP1B, LRP6, LRRC4C, LRRN1, LRRN2, LRRTM3, LSAMP, LUZP2, LYRM4, MACROD2, MAGI1, MAGI2, MAGI3, MAML2, MAML3, MAPK10, MAPK4, MAPK8IP3, MAST4, MBD5, MCC, MCTP1, MED12L, METTL9, MFAP1, MGAT4C, MGMT, MICU1, MID1, MIPOL1, MKLN1, MLLT3, MSRA, MTAP, MTUS2, MVP, NAALADL2, NAIP, NALF1, NAV2, NBEA, NBPF11, NBPF14, NBPF15, NBPF9, NCALD, NCAM1, NCAM2, NCKAP5, NCOA4, NDUFAF2, NEGR1, NFIA, NHS, NHSL2, NKAIN2, NKAIN3, NLGN1, NLGN4Y, NOX5, NPAS3, NPIPB3, NPIPB7, NREP, NRG3, NRXN1, NRXN3, NSMCE2, NTM, NTNG1, NUBPL, NUDC, NYAP2, ODR4, OGT, OLFM3, OPCML, OR2L13, OR51B5, ORC4, OTUD7A, OXR1, PAK3, PARD3B, PARG, PBX1, PBX3, PCDH11X, PCDH11Y, PCDH15, PCDH7, PCDH9, PCDHA1, PCDHA10, PCDHA3, PCLO, PCMTD1, PDE10A, PDE1C, PDE4B, PDE4D, PDE4DIP, PDE7B, PDGFC, PDGFRA, PDZD2, PHACTR1, PHACTR3, PID1, PITPNC1, PLCB1, PLCL1, PLD5, PLGLB2, PLPPR1, PLXDC2, POM121, POTEE, PPFIA2, PPM1E, PPP1R9A, PPP2R2A, PPP2R2B, PPP2R2C, PPP3CA, PRKCA, PRKCB, PRKD1, PRKG1, PRKN, PRMT8, PRR16, PRSS1, PTBP3, PTPRD, PTPRG, PTPRK, PTPRM, PTPRN2, PXDNL, QTMAN, RAB3GAP2, RABGAP1L, RABGGTB, RAD51B, RALYL, RANBP17, RASAL2, RBFOX1, RBFOX3, RBMS3, RCAN2, RCC1L, RERE, RFX4, RGS6, RGS7, RIMS2, RIPOR2, RIT2, RMND5A, RNF150, RNF220, ROBO1, ROBO2, RORA, ROS1, RPH3A, RPS29, RPS6KA2, RSRC1, RTL4, RUNX2, SAMD12, SEC22B, SELENOT, SEMA6D, SERF1B, SETBP1, SEZ6L2, SGCD, SGCZ, SGF29, SGMS1, SH3GL2, SHANK2, SHISA6, SHISA9, SHROOM3, SLC10A7, SLC14A1, SLC24A2, SLC24A3, SLC25A21, SLC7A14, SLC8A1, SLIT2, SMIM45, SMN1, SMYD3, SNTG1, SORBS2, SORCS1, SORCS2, SOX5, SPIDR, SPMIP2, SPOCK1, SPOCK2, SPOCK3, SREBF2, SRPK2, ST18, ST6GALNAC3, ST6GALNAC5, STARD13, STK3, SULT1A1, SUMF1, SUPT3H, SV2B, SYN3, SYNE1, SYNPR, SYT1, TAB2, TAF1, TAFA1, TAFA2, TAFA5, TBC1D3C, TBC1D5, TCAF2, TCF12, TCF7L2, TENM1, TENM2, THRB, THSD7A, THSD7B, TIMM23, TJP1, TMCC1, TMEM108, TMEM117, TMEM126B, TMEM232, TMTC2, TNFSF4, TNR, TOX, TPR, TRAPPC9, TRPM3, TRPS1, TSC2, TSHZ2, TTC28, TTN, UBAC2, UBE2E2, UNC5C, UTY, VWC2L, WIPF1, WLS, WWOX, XKR6, ZBTB20, ZCCHC7, ZDHHC14, ZDHHC18, ZEB1, ZNF385B, ZNF385D, ZNF462, ZNF664, ZNF804B, ZRANB3
Column: NIHMS62941-supplement-Table_S1.xlsx-1_150K_intron_novel_junctions-Unnamed_5
Caption: 5′ or 3′ splice site motifs, 419 of which conformed to the RS-site motif (**Supplementary Table 1**)  Supplementary Table 1: Worksheets 1 and 2) Novel junction detection within introns (1) >150 kb or (2) in the human brain. “Recursive with poison exon” indicates two proximally spaced junctions consistent with exon formation which start with a RS-site but which either shift the transcript out-of-frame or contain a stop-codon in all three frames. “* Recursive with alternative exon” indicates two proximally spaced junctions consistent with exon formation which start with a RS-site but which do not shift the transcript out-of-frame or contain a stop-codon in all three frames. Note that this does not exclude that these are poison exons. Stop codons may be present in one or two of the frames, and this was also assessed at later stages of our workflow where necessary (see Fig. 2b). Worksheet 3) Linear regression analysis of long gene novel junctions formed between upstream exon and deep intronic loci performed on both RNA-seq and FUS iCLIP data. Significant values plotted in Fig. 1d are indicated by “YES” in column AF. Worksheets 4-5) Exons starting with GURAG pentamers were searched for supportive evidence suggestive of recursive splicing. Evidence includes (Worksheet 4) dominant saw-tooth pattern in the absence of counts that would suggest exon inclusion in mature transcripts, and (Worksheet 5) novel junctions to upstream exons which are not predicted in current UCSC or GENCODE gene annotations

Genes (231): ACYP2, ADGRB3, ADGRL2, ADGRL3, AFG2A, AGBL4, ANK2, ANK3, ANKS1B, ANO10, ANO4, APBA1, ARB2A, ARHGAP24, ARL15, ASIC2, ATG7, ATRNL1, BRINP3, CA10, CACNA2D1, CACNA2D3, CADM1, CADM2, CALN1, CAMTA1, CCSER1, CDH12, CDH18, CDK14, CELF4, CEP112, CFAP299, CHSY3, CLDN11, CLSTN2, CMSS1, CNTN1, CNTN4, CNTN5, CNTNAP2, COMMD10, CSMD1, CSTPP1, CTNNA3, CTNND2, DAB1, DLG2, DLGAP1, DMD, DPP10, DSCAM, DTNA, ENTREP2, EPHA6, ERC2, ESRRG, FAT3, FBXL17, FBXL7, FGF12, FGF14, FHIT, FMNL2, FOXN3, FRMD4A, FTO, FUT8, GABRB1, GALNT13, GMDS, GPC5, GPM6A, GPR158, GRIA1, GRID2, GRIK1, GRIK2, GRM3, GRM7, HDAC9, HECW1, HPSE2, HS6ST3, IGSF11, IL1RAPL1, IMMP2L, INPP4B, JAZF1, KAZN, KCNC2, KCND2, KCND3, KCNH7, KCNIP1, KCNIP4, KCNMA1, KCNMB2, KCTD8, KHDRBS2, KIAA0825, KIAA1217, LAMA2, LARGE1, LDLRAD4, LGR5, LHFPL3, LIMCH1, LINGO2, LPP, LRMDA, LRRC4C, LRRTM3, LSAMP, LUZP2, MACROD2, MAGI1, MAGI2, MAGI3, MAPK10, MARCHF1, MAST4, MBD5, MCTP1, MIPOL1, MKLN1, MTAP, NCALD, NCAM1, NCAM2, NCKAP5, NDUFAF2, NEGR1, NFIA, NKAIN3, NLGN4Y, NPAS3, NRG3, NRXN1, NSMCE2, NTM, OLFM3, OPCML, OXR1, PBX1, PCDH11Y, PCDH15, PCDH7, PCDH9, PCDHA1, PCLO, PDE1C, PDE4B, PDE4D, PDE4DIP, PDGFRA, PID1, PLCB1, PLCL1, PPFIA2, PPP2R2A, PPP2R2B, PPP3CA, PRKCB, PRKN, PRR4, PTPRD, PTPRK, PTPRN2, QTMAN, RABGAP1L, RAD51B, RALYL, RANBP17, RBFOX1, RBFOX3, RBMS3, RGS6, RGS7, RIMS2, RIT2, RNF150, RNF220, ROBO2, RORA, RPH3A, RPS6KA2, RSRC1, SAMD12, SEMA6D, SGCD, SH3GL2, SHISA6, SLC10A7, SLC24A3, SLC25A21, SLC8A1, SNTG1, SORBS2, SPIDR, SPOCK1, SPOCK3, SRPK2, ST18, STK3, SUPT3H, SV2B, SYN3, SYT1, TAFA5, TBC1D5, TCF12, TCF7L2, TMCC1, TMEM108, TMEM117, TMTC2, TNR, TRPM3, TRPS1, UBAC2, UBE2E2, VWC2L, WIPF1, WWOX, XKR6, ZBTB20, ZCCHC7, ZNF385B, ZNF385D, ZNF664
Column: NIHMS62941-supplement-Table_S1.xlsx-3_Linear_regression_analysis-Unnamed_4

Genes (233): ACYP2, ADGRB3, ADGRL2, ADGRL3, AFG2A, AGBL1, AGBL4, ANK2, ANK3, ANKS1B, ANO10, ANO4, APBA1, ARB2A, ARHGAP24, ARL15, ASIC2, ATG7, ATRNL1, BRINP3, CA10, CACNA2D1, CACNA2D3, CADM1, CADM2, CALN1, CAMTA1, CCSER1, CDH12, CDH18, CDK14, CELF4, CEP112, CFAP299, CHN2, CHSY3, CLDN11, CLSTN2, CMSS1, CNTN1, CNTN4, CNTN5, CNTNAP2, COMMD10, CSMD1, CSTPP1, CTNNA3, CTNND2, DAB1, DLG2, DLGAP1, DMD, DPP10, DSCAM, DTNA, ENTREP2, EPHA6, ERC2, ESRRG, FAT3, FBXL17, FBXL7, FGF12, FGF14, FHIT, FMNL2, FNDC3A, FOXN3, FRMD4A, FTO, FUT8, GABRB1, GALNT13, GMDS, GPC5, GPM6A, GPR158, GRIA1, GRID2, GRIK1, GRIK2, GRM3, GRM7, HDAC9, HECW1, HPSE2, HS6ST3, IGSF11, IL1RAPL1, IMMP2L, INPP4B, JAZF1, KAZN, KCNC2, KCND2, KCND3, KCNH7, KCNIP1, KCNIP4, KCNMA1, KCNMB2, KCTD8, KHDRBS2, KIAA0825, KIAA1217, LAMA2, LARGE1, LDLRAD4, LGR5, LHFPL3, LIMCH1, LINGO2, LPP, LRMDA, LRRC4C, LRRTM3, LSAMP, LUZP2, MACROD2, MAGI1, MAGI2, MAGI3, MAPK10, MAST4, MBD5, MCTP1, MIPOL1, MKLN1, MTAP, NCALD, NCAM1, NCAM2, NCKAP5, NDUFAF2, NEGR1, NFIA, NKAIN3, NLGN4Y, NPAS3, NRG3, NRXN1, NSMCE2, NTM, OLFM3, OPCML, OXR1, PBX1, PCDH11Y, PCDH15, PCDH7, PCDH9, PCDHA1, PCLO, PDE1C, PDE4B, PDE4D, PDE4DIP, PDGFRA, PID1, PLCB1, PLCL1, PPFIA2, PPP2R2A, PPP2R2B, PPP3CA, PRKCB, PRKN, PRR4, PTPRD, PTPRK, PTPRN2, QTMAN, RABGAP1L, RAD51B, RALYL, RANBP17, RBFOX1, RBFOX3, RBMS3, RGS6, RGS7, RIMS2, RIT2, RNF150, RNF220, ROBO2, RORA, RPH3A, RPS6KA2, RSRC1, SAMD12, SEMA6D, SGCD, SH3GL2, SHISA6, SLC10A7, SLC24A3, SLC25A21, SLC8A1, SNTG1, SORBS2, SPIDR, SPOCK1, SPOCK3, SRPK2, ST18, STK3, SUPT3H, SV2B, SYN3, SYT1, TAFA5, TBC1D5, TCF12, TCF7L2, TMCC1, TMEM108, TMEM117, TMTC2, TNR, TRPM3, TRPS1, UBAC2, UBE2E2, VWC2L, WIPF1, WWOX, XKR6, ZBTB20, ZCCHC7, ZNF385B, ZNF385D, ZNF664
Column: NIHMS62941-supplement-Table_S1.xlsx-3_Linear_regression_analysis-Unnamed_5

Genes (161): ACSM3, ALCAM, ANKS1A, ANKS1B, ANO6, ARHGEF7, ARMH4, ATXN1, AVL9, BNC2, BTBD9, CADM1, CADM2, CCDC178, CCDC91, CCNY, CCSER1, CDH12, CDK14, CENPP, CHODL, CIT, CLDN11, CMSS1, COL8A1, CSTPP1, DACH2, DLGAP1, DMD, DPF3, DPP10, DYNC2H1, DYRK1A, EDA, EIF2B5, ENOX1, ENOX2, ERC2, ESR1, ESR2, ESRRG, EXOC2, EYS, FGF13, FGF7, FIP1L1, FNIP1, FOXN3, FRMD4A, FRMD5, FRMPD4, FTO, GFRA1, GHR, GOPC, GPC3, GRIK1, GRIP1, GRM8, HBG2, HDAC8, HPSE2, HS6ST2, HUS1, IMMP2L, ITPR1, JUP, KALRN, KANK1, KCNIP4, KCNMA1, KCNMB2, KCTD7, KIF2A, KLHL13, LHFPL3, LRP1B, LRRC28, LRRC4C, MACROD2, MAGI1, MARK4, MAST4, MCU, MSTO1, MYO3A, NCAM2, NEBL, NEDD4L, NIPAL1, NKAIN2, NPAS3, NRG3, NTM, NUBPL, NXPH1, PACRG, PBX1, PCDH15, PCDH9, PCSK6, PDE1A, PDE1C, PDE4D, PDXDC1, PLCL1, PLCL2, PLEKHB2, PPFIA2, PPM1L, PPP3CA, PRKCA, PRKCH, PRKN, PRR16, RABGAP1L, RALYL, RANBP17, RAP1A, RCN1, RGS7, RIMS2, RNF111, RORA, SCLT1, SGMS1, SIL1, SLC10A7, SLC25A12, SLC30A8, SLC4A10, SLCO5A1, SNTG2, SORBS2, SRPK2, SSH2, ST3GAL3, STAG2, STAU2, SUGCT, SUMF1, TAFA2, TASP1, TBC1D5, TCF12, THRB, THSD7B, TMEM135, TMEM232, TPO, TTC6, TTLL5, UGT1A8, VPS53, VWF, WDPCP, WDR7, WWOX, ZBTB20, ZBTB7C, ZEB1
Column: NIHMS62941-supplement-Table_S1.xlsx-4_RS-exons_-_Regression-Cassette_exon_and_flanking_intron_details

Genes (168): ACSM3, AGAP4, ALCAM, ANKS1A, ANKS1B, ANO6, ARHGEF7, ARMH4, ATXN1, AVL9, BNC2, BTBD9, CADM1, CADM2, CCDC178, CCDC91, CCNY, CCSER1, CDH12, CDK14, CENPP, CHN2, CHODL, CIT, CLDN11, CMSS1, COL8A1, CSTPP1, DACH1, DACH2, DLGAP1, DLGAP2, DMD, DPF3, DPP10, DYNC2H1, DYRK1A, EDA, EIF2B5, ENOX1, ENOX2, ERC2, ESR1, ESR2, ESRRG, EXOC2, EYS, FGF13, FGF7, FIP1L1, FNDC3A, FNIP1, FOXN3, FRMD4A, FRMD5, FRMPD4, FTO, GFRA1, GHR, GOPC, GPC3, GRIK1, GRIP1, GRM8, HBG2, HDAC8, HPSE2, HS6ST2, HUS1, IMMP2L, ITPR1, JUP, KALRN, KANK1, KCNIP4, KCNMA1, KCNMB2, KCTD7, KIF2A, KLHL13, LHFPL3, LRP1B, LRRC28, LRRC4C, MACROD2, MAGI1, MARK4, MAST4, MCU, MSTO1, MYO3A, NCAM2, NEBL, NEDD4L, NIPAL1, NKAIN2, NPAS3, NRG3, NTM, NUBPL, NXPH1, PACRG, PBX1, PCDH15, PCDH9, PCSK6, PDE1A, PDE1C, PDE4D, PDXDC1, PLCL1, PLCL2, PLEKHB2, PPFIA2, PPM1L, PPP3CA, PRKCA, PRKCH, PRKN, PRR16, RABGAP1L, RALYL, RANBP17, RAP1A, RCN1, RGS7, RIMS2, RNF111, RORA, SCLT1, SGMS1, SIL1, SLC10A7, SLC25A12, SLC30A8, SLC4A10, SLCO5A1, SNTG2, SORBS2, SRPK2, SSH2, ST3GAL3, STAG2, STAU2, SUGCT, SUMF1, TAFA2, TASP1, TBC1D3C, TBC1D5, TCF12, THRB, THSD7B, TMEM135, TMEM232, TPO, TSPAN7, TTC6, TTLL5, UGT1A8, VPS53, VWF, WDPCP, WDR7, WWOX, ZBTB20, ZBTB7C, ZEB1
Column: NIHMS62941-supplement-Table_S1.xlsx-4_RS-exons_-_Regression-Unnamed_1

Genes (70): ABI2, ADAM17, ADARB2, ADGRF3, ANTKMT, ART3, ATE1, ATL2, BEAN1, CADM2, CCM2L, CDC25B, CEP295, CLDN16, CPEB2, CTCFL, CTPS1, DZANK1, ERCC6L2, FAM169A, GFRA2, GRPEL2, HPS5, IFRD1, INTS12, KAT7, KLHDC10, KPNA1, MGAT4B, MORF4L1, MRPS5, NTM, OSBP, PAK1, PDZRN4, PHEX, PPFIA2, PPFIBP1, PPFIBP2, PPIA, PPIP5K2, PPP1CB, PPP6R2, PRDM5, R3HCC1L, RAB34, RASA4, REPIN1, RGS8, RHBG, SAP30L, SEC24C, SLC25A45, SLC44A2, SMN1, SPATA33, SREBF2, ST3GAL6, SUN2, SUSD1, TCAF2, TIMCC, TIMM9, TMEM232, TRPV2, TSPOAP1, VIT, ZBTB49, ZDHHC5, ZKSCAN7
Column: NIHMS62941-supplement-Table_S1.xlsx-5_Annot_RS-exons_-_Novel_Jns-Unnamed_4

Paper: PMC4471124
